Paper: PMC10948531
Source: Rummagene, which extracts columns of genes from supplementary tables. Genes are given as human symbols even where the study used another organism, and not in the table's order.

Column: Table_2.xlsx-Human_CD8_DEGs-HUMAN_DATA
Genes (307): ABHD6, ABTB2, ACVR1, ADAM8, ADAMTS7, ANK3, ANKRD33B, AP1S3, APLF, APOL1, APOL2, APOL3, APOL6, AQP3, ARAP3, ARHGAP31, ARL4C, ASB2, ATF5, ATP12A, AXIN2, BAIAP2, BAIAP2L1, BCL2L14, BCL3, BIRC3, BMERB1, BTN2A2, CABLES1, CAMK1, CAMK2B, CARMIL3, CASTOR2, CAV1, CAVIN1, CBLN3, CCDC28B, CCL22, CD274, CD6, CD74, CD79A, CD80, CD83, CDH23, CFLAR, CHST1, CIMAP1B, CLCF1, COL6A3, CORO6, CREB3L3, CST6, CTNNA1, CXCL10, CXCL9, CXXC5, CYB561, CYP1A1, CYS1, CYTH4, DBN1, DCHS1, DENND11, DENND5B, DHTKD1, DIPK1A, DMD, DRC4, DTX3L, DUSP10, EBI3, EDARADD, EED, EEIG1, ELL2, EPB41L2, EPB41L4B, EPHB6, EPSTI1, ERFL, ETV7, FAM171A1, FAM241A, FAS, FBXO27, FCGBP, FCMR, FGFBP2, FGL2, FHAD1, FRMD4B, FRRS1, FZD7, GAS6, GBP1, GBP4, GBP5, GBP6, GCH1, GCNT2, GDF10, GEM, GIPR, GK, GLCCI1, GLIS3, GNB4, GNG4, GPR137, GPR34, GPR55, GRB7, GRK5, H2AC18, HAP1, HAPLN3, HCAR1, HDGFL3, HELZ2, HERC6, HMOX1, HMSD, HNF1B, HSPG2, ICAM1, ID3, IER5L, IFIH1, IFIT2, IFIT3, IFNGR2, IFNLR1, IGSF9B, IKBKE, IL13, IL1A, IL2, IL22, IL23A, IL4I1, IRAK2, IRF1, IRF5, ITGAL, JAK2, JAM2, JPH4, KCNN1, KCTD21, KIF1B, KIF7, KIFC3, KLF2, KLHL5, KLRC2, KREMEN2, KRT7, LACTB, LAMP3, LGALS9, LHFPL6, LIF, LONRF1, LRG1, LRRC32, LTBP3, MAFF, MAK, MAML3, MAN1C1, MAP1A, MAP3K8, MB, MCOLN2, MFSD2A, MITD1, MVK, MYBL1, MYRF, N4BP3, NAPSA, NCOA7, NDRG4, NEDD4L, NEXN, NFE2L3, NFKB1, NFKB2, NFKBIA, NFKBIE, NHSL2, NIBAN1, NINJ1, NLRP3, NOL4L, NPTX1, NR6A1, NT5E, NTRK2, NUCB2, OAS2, OAS3, OPN3, OPTN, P2RY14, P2RY8, PARP14, PARP9, PDE7B, PDGFA, PDLIM7, PICALM, PLEKHA7, PLIN3, PLSCR1, PLXNA1, PMCH, PRRG4, PSD, PTP4A3, RAB11FIP1, RAB37, RALB, RASA3, RASSF2, RDH10, RELA, RELB, RGS1, RHOC, RHOV, RIGI, RIPK2, RIPOR1, RND1, RNF207, RXRA, S1PR3, SAMD14, SAMD9L, SBK1, SCML4, SCN2B, SDC4, SEC14L2, SECTM1, SEMA3A, SEPTIN5, SGPP2, SH2D1A, SH3BP5, SH3RF3, SHISA8, SIT1, SLC16A9, SLC26A4, SNX10, SNX30, SOCS3, SPRED3, SPSB1, SPTBN1, SSTR2, STAP1, STARD10, STXBP1, SYP, TANK, TAP1, TAP2, TAPBP, TCF7, TDRD7, TGFBR3, THRA, TIFA, TLE3, TMC6, TMEM120A, TMEM140, TMEM273, TMTC2, TNF, TNFAIP3, TNFRSF1A, TNFRSF4, TNFSF10, TNFSF13B, TNFSF4, TRAF4, TRIB2, TRIM71, TSC22D1, TSC22D3, TSPAN14, TSPAN17, TYMP, UBD, UBE2QL1, UBXN10, USP35, VCAM1, WARS1, WHRN, XAF1, ZCCHC12
